Paper: PMC6736493
Gene lists read by software from the paper's tables and supplementary files (Rummagene). Names were converted to human gene symbols, whatever the organism studied; row order is not kept.

Column: pone.0222141.s004.docx-0-Gene_nearby
Caption: and basal metabolic rate in the UK Biobank (p-value<1×10−4) and in PhenoScanner (p-value <1×10−5) (**S4**)  Single nucleotide polymorphisms (SNPs) with potential pleiotropic effects, and/or potential confounders from Ensembl, GWAS Catalog, PhenoScanner, and UK Biobank.(DOCX)  Click here for additional data file
Genes (24): ADCY5 AGBL2 AKAP13 ATXN2 CLCN6 COL27A1 CSK DUSP1 FES G6PC2 GCK GLIS3 IPO8 KCNAB1 LMO1 MICA MTNR1B PLCE1 RAI1 RREB1 SLC38A4 YAP1 ZFP36L2 ZNF789
